Paper: PMC4074842
Source: Rummagene, which extracts columns of genes from supplementary tables. Genes are given as human symbols even where the study used another organism, and not in the table's order.

Column: 1755-8794-7-36-S4.xlsx-Sheet1-Gene
Caption: of somatic SNVs detected in the three evaluable specimens are provided in Additional file **4**  Additional file 4SNVs and Indels  Click here for file
Genes (277): AASS, ABCA10, ABCB4, ABCB5, ABCC12, ACSM5, ADAMTS13, ADAMTS3, ADAMTS4, ADCY1, ADGRV1, AFF2, AGAP6, AGTPBP1, AHNAK2, ALOX5, AMER3, AMFR, AMIGO1, ANKRD17, ANO6, APC, APOB, ARHGEF10L, ARID1A, ARID2, ARID4B, ASXL3, ATG16L1, ATOH8, ATP13A5, ATP9A, BCL2, BMPER, BRINP3, CA14, CACNA2D1, CAPN14, CDK17, CELSR3, CEMIP, CFAP74, CHAF1A, CHRDL2, CIT, CLEC10A, CLEC4F, CLIP2, CLPX, COL15A1, COL25A1, CPB1, CRB2, CTAGE1, CYLC1, DCLK3, DDIAS, DENND4A, DHRS2, DIP2B, DIXDC1, DLG5, DNAJC3, DOCK3, DOCK6, DOK6, DSE, EEA1, EEF2, ENTPD1, EPG5, EPHA7, ERO1B, ERP27, ESR1, ESRRG, ETV5, FAM120C, FAM149A, FAT3, FHAD1, FNDC7, FOLH1, FST, GABRB3, GADL1, GALNT17, GATA6, GID4, GIMAP6, GPR149, GUCY1A1, H3-3A, HCN1, HELB, HLF, HNRNPA2B1, HOXC4, HOXD9, HUNK, HUWE1, HYDIN, IFT122, IGF2BP3, INPP4B, INPPL1, ITGA2, IWS1, KAT6B, KCNMB2, KDR, KLHL5, KMT2A, KRAS, LCT, LIMA1, LRP2, LRRC37A3, LSG1, MACF1, MAGEA11, MAGEC1, MAML3, MAP4K1, MBD1, MDGA2, MDN1, MED4, METTL13, METTL16, MITF, MLNR, MMP28, MORF4L1, MPDZ, MT-CYB, MYBPC2, MYEOV, MYO10, MYO7B, MYOD1, MYOZ1, NCOA3, NDUFV3, NECTIN2, NEMP1, NEUROD1, NFASC, NLRP11, NPS, OBSCN, OLFM1, OLFM4, OR1M1, OR2D3, OR2G2, OR2T10, OR2T3, OR4D9, OR5B12, P2RY6, PABPC5, PAPPA2, PATE3, PATJ, PBRM1, PCBP1, PCDH15, PCDH17, PDE5A, PGC, PHIP, PHTF1, PI15, PIK3CA, PIWIL3, PJVK, PML, PP2D1, PPP1R9B, PTCRA, PTPRC, PTPRE, PTPRM, PTPRT, QRFPR, RAD23B, RANBP10, RBM20, RDH8, RNF220, RYR1, RYR2, S100PBP, SBNO1, SEC31B, SEC62, SH3BP2, SH3PXD2B, SHANK1, SHISAL1, SHROOM2, SLC25A14, SLC27A6, SLC37A2, SLC4A10, SLC6A19, SLFN14, SMAD4, SMARCA4, SMC4, SMYD5, SORL1, SOX14, SPATA13, SPINT3, SPOCD1, SPP1, SRPX, ST6GALNAC1, ST6GALNAC3, ST8SIA3, SULT1A1, SYNRG, SYT16, SYTL4, SZT2, TCF7L2, TDRD1, TENT2, TESC, TGFB3, TH, THSD4, TLCD4, TMEM200A, TMEM237, TMEM39B, TMEM62, TMEM70, TMEM94, TOGARAM2, TPO, TRIM60, TRPM2, TRPV5, TTLL6, UBD, UBE4A, UBE4B, UBR3, UBXN7, UHRF2, UNC79, USP19, USP53, USPL1, UTRN, VPS13B, VPS13C, VPS53, VPS54, VWCE, WDR35, WDR88, WIPF1, WWC1, XAB2, ZC3H12B, ZFYVE26, ZNF235, ZNF426, ZNF480, ZNF554, ZNF589, ZNF83, ZNF99

Column: 1755-8794-7-36-S5.xlsx-Sheet5-Gene_Name
Caption: identified to have damaging effects on the protein product are indicated in Additional file **5**  Additional file 5SIFT Predictions for SNVs and Indels  Click here for file
Genes (251): AASS, ABCA10, ABCB4, ABCC12, ACSM5, ADAMDEC1, ADAMTS13, ADAMTS3, ADAMTS4, ADGRV1, AFF2, AGAP6, AGTPBP1, ALOX5, AMER3, AMFR, AMIGO1, ANO6, APC, APOB, ARHGEF10L, ARID1A, ARID2, ARID4B, ATG16L1, ATOH8, ATP13A5, ATP9A, BCL2, BMPER, BRINP3, CA14, CACNA2D1, CDK17, CELSR3, CEMIP, CHAF1A, CHMP7, CHRDL2, CIT, CLEC10A, CLEC4F, CLIP2, CLPX, COL15A1, COL25A1, CPB1, CRB2, CYLC1, DCLK3, DDIAS, DENND4A, DHRS2, DIP2B, DIXDC1, DLG5, DNAJC3, DOCK3, DOCK6, DOK6, DSE, EEF2, ENTPD1, EPG5, EPHA7, ERO1B, ERP27, ESR1, FAM120C, FAM149A, FAT3, FHAD1, FNDC7, FOLH1, FST, GABRB3, GALNT17, GATA6, GID4, GIMAP6, GPHB5, GPR149, GUCY1A1, H3-3A, HCN1, HELB, HLF, HOXC4, HUNK, HUWE1, HYDIN, IFT122, IGF2BP3, INPP4B, INPPL1, ITGA2, IWS1, KAT6B, KCNMB2, KDR, KLHL5, KMT2A, KRAS, LCT, LIMA1, LRP2, LRRC37A3, LSG1, MACF1, MAGEA11, MAGEC1, MAP4K1, MBD1, MDGA2, MDN1, MED4, METTL13, METTL16, MITF, MMP28, MORF4L1, MPDZ, MYBPC2, MYEOV, MYO10, MYO7B, MYOD1, MYOZ1, NCOA3, NDUFV3, NECTIN2, NEMP1, NEUROD1, NFASC, NLRP11, OBSCN, OLFM1, OLFM4, OR1M1, OR2D3, OR2G2, OR2T10, OR2T3, OR4D9, OR5B12, P2RY6, PABPC5, PAPPA2, PATJ, PBRM1, PCBP1, PCDH15, PCDH17, PDE5A, PHIP, PHTF1, PI15, PIK3CA, PIWIL3, PJVK, PML, PP2D1, PPP1R9B, PTCRA, PTPRC, PTPRE, PTPRM, PTPRT, QRFPR, RAD23B, RANBP10, RBM20, RDH8, RNF220, RYR1, RYR2, S100PBP, SBNO1, SEC31B, SEC62, SH3PXD2B, SHANK1, SHISAL1, SHROOM2, SLC25A14, SLC27A6, SLC37A2, SLC6A19, SMAD4, SMARCA4, SMC4, SMYD5, SORL1, SOX14, SPATA13, SPINT3, SPOCD1, SPP1, SRPX, ST6GALNAC1, ST6GALNAC3, ST8SIA3, SULT1A1, SYNRG, SYT16, SYTL4, SZT2, TCF7L2, TDRD1, TENT2, TESC, TGFB3, TH, THSD4, TLCD4, TMEM200A, TMEM39B, TMEM62, TMEM70, TPO, TRIM60, TRPM2, TRPV5, TTLL6, UBD, UBE4A, UBE4B, UBR3, UBXN7, UHRF2, UNC79, USP53, USPL1, VPS13B, VPS13C, VPS53, VPS54, VWCE, WDR35, WDR88, WIPF1, WWC1, XAB2, ZFYVE26, ZNF235, ZNF426, ZNF480, ZNF492, ZNF554, ZNF589, ZNF83

Column: 1755-8794-7-36-S6.xlsx-Sheet1-GENE
Caption: or loss in the tumor samples are outputted as log2 ratios in Additional file **6**  Additional file 6CNVs  Click here for file
Genes (216): AACS, ABR, ACOT11, ACOT7, ALG5, ALOX5AP, ALPK2, ANK1, ANKRD13C, ARHGAP10, ASIC1, ATP11A, ATP12A, ATP8A1, BDNF, BHLHE22, BRF1, C18orf54, CAB39L, CACNB3, CAMK1D, CCDC122, CCDC68, CDH19, CDH7, CDK12, CERK, CHFR, CHID1, CHRNB3, CIT, CKAP2, CLN5, COG3, COG6, COL4A1, COXFA4, CPB2, CPZ, CTH, CYP11B2, DCC, DHRS12, DNAI7, DNAJC15, DNAL4, EMID1, EP400, EPB41, ERC1, ESD, F10, FAM193A, FGD6, FNDC3A, FOXH1, FREM2, GAK, GFUS, GJB2, GJB6, GLI4, GLT8D2, GMEB1, GPAT4, GPR157, GPR183, GPR20, GRIK4, GRINA, GTF2F2, HGFAC, HOOK3, HOXB9, HTRA3, IKBKB, IMMP2L, ING1, INTS6, IRAG2, ITGB7, ITM2B, KBTBD7, KCNJ12, KCNS2, KIF18A, KIFC2, KLRC2, KPNA3, KRAS, KRT7, KRT80, KRT82, LAMA1, LCP1, LGTN, LPIN3, LRCH1, LRP1, LRP1B, LRTM2, LY6E, LY6H, LYPD2, MAP2K3, MCF2L, ME2, METTL15, MEX3C, MMP27, MPHOSPH8, MRC2, MTIF3, MYO9A, N4BP2L1, NAA16, NEK5, NOC2L, NOS2, NTN4, OAF, OPCML, OVOL1, PARD6G, PCDH7, PCDHB8, PHF11, PHLDB1, PIK3C3, PLAT, PLCG1, PLEKHN1, POLI, PPP1R16A, PPP2R2C, PRMT8, PROSER1, PTP4A3, PTPRN2, PTPRU, PUM1, RAPGEF3, RASL11A, RB1, RBFOX1, RBPJ, RCBTB1, RCBTB2, RFLNA, RGS12, RIT2, RNASEH2B, RPH3A, RPL21, RRBP1, SCRIB, SDC3, SEC14L1, SETDB2, SFRP1, SGSM2, SHANK2, SIGLEC1, SIM1, SLC20A2, SLC25A30, SLC2A5, SLC2A7, SLC5A8, SLC66A2, SLC6A12, SLC6A13, SLC9D1, SLITRK1, SOX5, SPART, SPIC, SPRYD7, SUCLA2, SUGT1, TAF12, TAF4, TBX15, TENT5B, THSD4, TIGD5, TMCO4, TMEM135, TMEM255B, TMTC1, TRIM13, TRIML1, TRNAU1AP, TSC22D1, TSPAN11, TUBGCP5, UBAC2, UBE2K, UFM1, USP5, USPL1, UTP14C, UTP3, VIPR1, VPS28, VPS36, VSTM2L, VWF, WDFY2, ZC3H13, ZMAT4, ZMYM5, ZNF101, ZNF14, ZNF605, ZNF93

Column: 1755-8794-7-36.nxml--Gene_name
Caption: of copy number change. A list of these genes has been included in Table **4**  Correlation of genes with SNVs and amplifications and deletionsADAMDEC1BCL2C17orf39DNAJC3DOK6EEF2MED4MORF4L1OR1M1PCDH17PI15PMLPTPRMPVRL2SHANK1SMAD4THSD4VPS13BXAB2ZNF235ZNF480ZNF83ANKRD17APOBARID1AATP13A5CLEC4FFNDC7GADL1GUCY1A3INPP4BIWS1KCNMB2KRASLRP2LSG1MACF1MITFPAPD4PCBP1PDE5APHTF1RPSASH3BP2SLC6A19SMC4SMYD5SPOCD1ST6GALNAC3TMEM39BVPS54WDR35WWC1ABCC12SPATA13
Genes (55): ABCC12, ADAMDEC1, ANKRD17, APOB, ARID1A, ATP13A5, BCL2, CLEC4F, DNAJC3, DOK6, EEF2, FNDC7, GADL1, GID4, GUCY1A1, INPP4B, IWS1, KCNMB2, KRAS, LRP2, LSG1, MACF1, MED4, MITF, MORF4L1, NECTIN2, OR1M1, PCBP1, PCDH17, PDE5A, PHTF1, PI15, PML, PTPRM, RPSA, SH3BP2, SHANK1, SLC6A19, SMAD4, SMC4, SMYD5, SPATA13, SPOCD1, ST6GALNAC3, TENT2, THSD4, TMEM39B, VPS13B, VPS54, WDR35, WWC1, XAB2, ZNF235, ZNF480, ZNF83
